Source: Rummagene, which extracts columns of genes from supplementary tables. Genes are given as human symbols even where the study used another organism, and not in the table's order.

Genes (7): DHODH, DRD2, FTH1, GPX4, HMGCR, SLC7A11, TFEB
Column: 41392_2024_Article_1769.nxml-Table_1-Target

Paper: PMC10920854
